Gene lists read by software from the paper's tables and supplementary files (Rummagene). Names were converted to human gene symbols, whatever the organism studied; row order is not kept.

Genes (2074): PDCD2, IFNGR1, GCDH, BABAM2, MAML1, C11orf58, EDF1, RBM39, MRPL3, PIP5K1A, MRM2, GSK3A, LMNB1, RRM1, NUP107, DUT, SYNGR2, SNUPN, GABARAPL2, ASMTL, PTBP2, HSD17B4, AIMP2, RAD51AP1, STK38, RFXANK, SART3, MIF, UCP2, GNPAT, CYC1, FADS2, DPM1, U2AF2, MAPKAPK2, PDXK, RCBTB2, YBX1, GOLGB1, COPB2, BUD31, NDUFB2, TAX1BP1, YBX3, ATP1B1, RPS3, SNX22, AURKA, ZMYM3, HSD17B10, SMNDC1, PLOD3, CCNL1, DNAJB9, AMPD2, COX5A, RTN4, PRKAR1A, AP3S2, SRSF11, SNX11, RPL36AL, RANBP9, KAT7, MORF4L2, DCTN2, RHOA, COXFA4, SCPEP1, ZNF136, UQCRFS1, G3BP1, MS4A1, SRP19, AHCYL1, GET1, ZNF263, COPS4, FXYD5, API5, PTPN22, ME2, NPC1, SLC39A8, MED23, DUSP10, MPC1, DUS1L, SCP2, CTSS, TPR, HTRA2, ATP6V1F, ATG3, TENT4A, TIMELESS, SAT1, FPGS, ITPRID2, YARS1, NDUFB3, ARL1, TIMM17A, OGA, GNG5, ADSS2, EPRS1, SHMT2, ATG12, UTP6, ITGB2, NUCB1, PSPH, CSE1L, DPYSL2, NSD2, NDUFB4, PICALM, SRSF7, PDCD4, HCFC1, IL2RG, RAC1, PGM1, MSMO1, LCP1, HMMR, PEBP1, GDI1, CDK5RAP3, PUM2, PGK1, SLC30A9, ZW10, IPO5, BLM, SUCLA2, SRSF2, CDK2, CD58, IARS1, GM2A, MYCBP, DR1, ARL6IP5, LSP1, NDUFA6, FBXO7, DDX41, COX6C, AKR1A1, PPM1A, PEX2, SLC25A11, CHMP1A, LAP3, BST2, DDOST, RNASET2, RPL41, ENO2, SPAG9, JUNB, PFKM, STRAP, HMOX2, FOXN3, ETHE1, PPP2CB, HSPA13, LMNA, CGRRF1, ERH, KLC1, ARPP19, RASA1, STAU2, PEX3, DCTN1, DYNC1LI1, NDUFB11, PPP3CB, ARF1, MTR, BLNK, RALB, TNFRSF14, EIF2S1, SPOP, GNE, AP2S1, TRIB3, PRMT1, PNRC1, GRK6, KLHL2, RO60, SRPRB, SNU13, MBD2, IRAK1, RHOC, ATP5MG, TNPO3, TNFRSF17, TRIP12, APEX2, ALG5, TBL2, MARCHF6, CYB5B, NDEL1, LAMP3, TMEM50B, PRKAG1, SH2B2, CTSO, TCERG1, CAB39, GET3, PDIA4, PRDX6, CD164, SLC25A20, ZFR, UCHL5, COX15, ILF3, CHERP, DHX15, PCNT, CDK7, NMD3, COMT, TCP1, MED27, CCR7, RBM6, RAD23B, RPS21, GLRX, PPP1R7, BTN3A3, TRAM1, TYMS, CEP43, GMFB, NCBP2, RNASEH2A, ELF4, NAMPT, GAR1, UBE3A, ABCD3, ATXN10, GCH1, GRN, ACTL6A, GNL2, VCP, CDC16, GSPT1, DGCR2, NDUFB5, TSEN34, TXNRD1, SMARCE1, FERRY3, GAPDH, ITGB7, TPP1, POLE2, MTX2, RAB3GAP2, SRSF4, PSMF1, CAD, DNAJA3, POLR2D, JARID2, IFIT3, SF3A2, SAMSN1, NFKB1, PDF, PITPNB, NAPA, PIGP, TM9SF2, GTPBP4, ANAPC1, IVNS1ABP, APOBEC3G, RABAC1, OAS2, ANXA6, MALT1, COPS3, PLSCR3, POLE, TRAF1, MAP2K4, RASGRP1, HNRNPU, CSNK2A2, SELL, SKIC8, ARHGAP1, TMEM50A, CHORDC1, KATNB1, TPM4, NAB1, MTIF2, CUTA, HSP90AB1, SRSF9, TNFRSF10B, EHD1, UGP2, PTBP1, BCL7B, ETNK1, IMPA1, PPP2R5C, TRIP13, C9orf78, CDK13, GNB1, TNFAIP3, OAZ1, ESPL1, CMPK1, ISG15, SOD1, MTMR4, GMFG, BNIP3L, ERLIN2, HERC2, GTF2F1, IFI30, MAGED1, NFKBIA, SSR4, NGRN, USP25, HNRNPR, TTC4, GLA, PTTG1IP, ERGIC3, PTP4A1, MGAT2, RPL8, JPT1, PFDN5, NXT1, TIMM8B, SPAG5, PCGF3, PNMA1, PCNP, COX7A2, LSM2, MPHOSPH6, CBX1, ORC4, HERC1, NDUFA2, ELOC, HIF1A, PSMB9, PHB2, PBK, USP4, LAMP1, PKM, TBPL1, GOLGA5, EMD, SMARCD2, NPAT, SLAMF1, MARCKSL1, PLIN2, H4C3, KXD1, PPT1, SMC1A, NFE2L2, CDKN3, IFITM1, NUP50, CTNNAL1, UBE4B, LANCL1, GOT2, SC5D, UBE2K, KHDRBS1, PSMD12, H2AZ1, ACTR3, EMC8, LAMP2, POLR2C, GSTO1, PTK2B, UTP3, PPP6C, MSC, EIF3G, RAF1, ROCK1, NFYC, LARP1, LSM6, TERF2, ALDH18A1, TRIP4, CPSF4, RNF7, BDH2, SPAG7, FKBP3, TAPBP, DNTTIP2, AP1B1, SNW1, PTPN2, LMO4, RAE1, NFE2L1, ECHS1, CFDP1, CNOT8, DYNLT1, VARS1, UNG, NDUFA3, PPID, CSNK1G2, PPP2R5E, RNF14, DNMT1, AGFG1, NDUFA5, KAT6B, RING1, NUBP1, GTF2A2, NDUFA1, RALA, CD37, EIF6, CAPNS1, ICMT, RAB9A, EIF1B, AP1S2, ATP6V1D, PUDP, LGALS3, CHD1, APMAP, TIGAR, NOLC1, LRRFIP1, BHLHE40, COX7C, PSMC2, VIM, PPP1CB, PSMD10, FUS, SET, AIMP1, LSM1, RFC5, ABLIM1, STK17A, CCNB2, ITM2C, SUPT16H, TNIP1, CSDE1, NCKIPSD, PSMC6, RTCA, NPC2, PSMB5, CAPZB, UBE2I, ZPR1, RPLP1, TNKS, PRPF18, SNF8, PLEK, DBI, TSC1, CDC6, ZMYM2, CCDC85B, DROSHA, NUP88, MX1, H3-3B, STAG3, EXOSC9, TPX2, TUBGCP2, SLC20A1, RAPGEF2, MDH2, TAF9, PHF11, MKLN1, SF3B1, PSEN1, PCMT1, NAT1, CCL22, RABEPK, INSIG1, GFUS, F8A1, MRPL23, ACADM, NSFL1C, ATP5MF, DDB2, GADD45B, RAD17, VPS28, UBE2D3, MRPS31, TM9SF3, PSMB7, ASNS, SMARCA4, CYB5R4, PDIA6, STIP1, NEDD8, SRRT, HSP90B1, IL16, ST6GALNAC4, GALNT1, XRCC5, DCTN3, TLK1, NELFE, SEC61A1, ATP2B1, STX8, CDKN1A, TACC1, HACL2, CBLB, HADHB, IMPDH2, SF3A3, FTSJ1, NDUFS3, TRIOBP, OGT, ATP1B3, TGDS, AGL, DCAF11, TMED9, NEDD9, LTA4H, AMPD3, PEF1, SEC63, TGFB1, CKS1B, ZNF544, RPA3, PLA2G4B, RBX1, TTF2, STX18, ACTN4, DRG1, PRKDC, VTI1B, RAD21, UBE2L3, BUD23, DYRK1A, METTL3, NCOA3, TSPAN3, HSPA4L, PDHX, GYG1, CENPA, COX17, BCAS2, SPG21, BCL2, MRPL40, PPP1R11, TFG, UTP14A, PIGB, RAB8A, MAP2K1, HLA-DRA, MTCP1, IRF1, LIPA, CDC42EP3, ITGB1BP1, GGH, MIS18A, ABCC1, GRSF1, CCR10, ZNF318, ATP2C1, HADHA, CCND3, SCFD1, COX4I1, YIF1A, CLIC1, DFFA, KRIT1, DSTN, CPSF6, ORAI3, RNF139, CIRBP, SLC25A12, CCHCR1, ZNF106, MED15, EIF2B1, TRIM6-TRIM34, F8, RNF6, TTC3, CUL3, ALAS1, KTN1, EBNA1BP2, GNAI3, SAP18, POLR1D, MAPRE1, FBXW2, PAPSS1, TMEM147, DEDD, AMD1, IRAG2, SNX3, AFF1, RASSF2, ELF2, VPS45, RALBP1, GPSM3, UBA7, ERBIN, ANXA2, ALDOC, SNRNP70, ETF1, BIN3, NT5C2, NSDHL, VASP, B4GALT5, UBQLN2, PIK3C3, NOL7, PARK7, CNIH1, ATP5F1E, BCL10, CD52, MFAP1, CBFB, INPP1, CTNNBL1, POLR3C, MOAP1, MBD3, SERP1, LGTN, RPS23, HS2ST1, NAGK, ZNF593, RBBP7, GSK3B, ELOB, RPL18A, UBB, MRPS15, HSPH1, ACTA2, TPT1, IRF8, JTB, MTRR, SNX2, TM9SF1, RPS5, PFN1, NDUFB1, ZNF195, PFDN2, PSMC3IP, GOLGA7, MRPL58, HEXIM1, USPL1, STK10, TNFAIP2, PIK3CA, NDUFB7, GBF1, HYPK, VBP1, SNURF, CDK5RAP1, MTCH1, NME2, SRRM1, ANAPC5, CCT8, COPS6, ATP2A2, PDHB, NUDT4, ATRAID, MKNK2, SLC35F2, GYPC, RPL11, UPF3A, PGLS, LSM8, PEX16, SSRP1, MAP2K2, EPS15, BNIP3, ING1, SF3B2, GTF2H5, RARS1, CD59, EIF3E, DDB1, NDUFA8, ECD, IDH1, USP22, EID1, RPS9, DDX23, TNKS2, MAP3K5, PSMC5, RLF, TMEM11, DKC1, RFX5, MAPRE2, RPS27, IFNGR2, CETN2, GNB2, CDC23, ERP29, MYL6, NDUFV2, GTF2H1, RNPEP, NUP54, LBR, AIM2, PCBP2, DUSP2, PIGL, NDC80, TMPO, ZNHIT1, STK25, TCF4, DCK, DHX9, CARS1, PEX11B, USP1, GOLGA4, IL21R, BTG2, ING3, JCHAIN, COX6A1, MYD88, PRR13, FAM117A, AFG3L2, ENO1, SAR1B, EVI2A, STK3, PCM1, RYBP, FOXK2, TRPV2, PHTF1, SMC4, PLOD1, VRK1, PSMA3, HPRT1, CTPS1, POLR2F, TRAPPC3, ATP1A1, UBE2G1, ATP6V1B2, SKP1, TMEM59, CHFR, FKBP11, CANX, PPP1R10, GRHPR, FAU, NDUFA10, MMS19, MYNN, SELENOW, STAT6, HNRNPL, WBP11, BASP1, PSMD7, ALDOA, IFT25, TMSB10, SHOC2, RBM26, DLD, SEC13, GMNN, IL10RB, RAP1GDS1, DNAJA2, NCAPG, DYNLT3, PLPBP, PRKCB, DHFR, ARL3, GATD3, IP6K2, NDUFV1, PSMA4, B2M, WAS, UBN1, PCCB, LAMTOR5, GOLGA3, FDFT1, RPN2, GATM, PSMB8, PCF11, RAB5B, TRIM44, MSN, ENOSF1, MTHFD2, IER3, EIF3H, HINT1, KIF2A, NDUFC2, SHC1, POLE3, VAMP8, ENSA, CREB1, HK1, SP140, EIF4G1, SRSF3, PPP1R15A, CTSH, SFN, NDUFS8, R3HDM4, KIF20A, SRSF5, AUP1, CDC25B, RPL36, RRAGA, DGKA, CNOT7, HMGCS1, MRPS30, PQBP1, MCM6, DIABLO, GGPS1, FKBP1A, HMG20A, KRT10, DPAGT1, PRDX2, LAPTM5, ATP5IF1, LIMA1, RFC1, TRA2B, SMS, PMAIP1, RAD54B, CD40, DAP, CD99, PRPSAP1, GLO1, GSTM2, NPTN, CENPF, RBBP4, CALM2, COX7A2L, TIMM13, TLE5, LDHA, DAD1, CEPT1, MDH1, PSIP1, IFNA7, RAP2B, FEN1, SPTLC1, TRRAP, CDC42SE1, ANXA5, SUB1, REPIN1, CYBA, CLP1, RCN1, BAZ1B, ITGAL, RPS28, IL15, ETFA, CDC5L, ACBD3, NIBAN1, P4HA1, HNRNPD, EBP, VEGFA, CALM3, RNMT, DNPH1, PSMA5, HNRNPK, NDUFB6, TIMM9, CD19, APEX1, TBK1, NUP98, CASP8AP2, NME1-NME2, GALNT2, ZDHHC3, KDM3B, CAPZA1, COPB1, SSR1, CCND2, ATP5MC2, VPS41, PSMG1, ATF3, STAG2, HLA-DMB, UBE2Q1, CSNK2A1, PRDX3, IRF2, SUCLG1, LITAF, RRAGC, CDC40, CUL5, DCTD, CDC20, TMEM165, ZWINT, NIT2, HNRNPH2, COX8A, NARF, ABCC4, ACOT8, ARF4, IDH3G, PDCD10, TMED2, POLR3K, UQCR10, RACK1, SH2B3, PTDSS1, HGS, ZNF281, NACA, STK24, HSD17B12, CFL1, WSB2, MKI67, BIRC3, SRGN, LSM7, EIF3J, TCIRG1, MEA1, EIF4G3, TIMM10, SRP72, STAMBP, GALNT7, AKAP11, RPL15, AP3D1, ABL1, RAB1A, SNRPC, LRCH4, PSMD1, CCT3, SLC25A3, MTCH2, SDHB, PTPN7, HCLS1, ABR, CTNNA1, GTF2E1, TNFSF9, SNRPA, MRPL12, PAFAH1B1, LCK, ST6GAL1, PSMB3, SNAP23, CRLF3, PPIF, GLUL, PHGDH, RBMX, CDIPT, PNN, NFKBIE, HTATSF1, CST3, TERF2IP, GTF2B, GTF3C3, RPL37, ADA, CAT, CCNH, PFKP, SP110, ACAA1, CD27, PAICS, PARP1, AKAP17A, XRCC1, ATP5F1B, EIF1AX, EMC3, MAN2B1, TNFRSF8, CHUK, THEMIS2, AZIN1, CAST, NOP53, SACS, PNO1, DDX3X, MRPS7, STX16, SORL1, UROS, PI4KA, APEH, OAZ2, RNPS1, HNRNPA0, MAP3K7, RHOG, YWHAE, EZH2, AASDHPPT, HPS5, LDLR, KLHDC2, DDX39A, VCL, PDIA3, ARL5A, CDC123, USP14, STARD7, ATP6V0C, SKAP2, GRB2, FNTA, PSMB10, FARSA, DDX17, CSTF3, HLTF, BTBD1, KIF4A, BAG1, SNRPD3, WDR3, ZMPSTE24, SEC31A, RPP30, CD83, TMED3, EIF4E2, ODC1, HMGN4, BLCAP, CCT7, ATP5PO, ZMYND11, RTN3, TXNDC9, FADS1, POLR1E, SYPL1, ICAM3, MAPK6, HMGCR, PCK2, CD79A, DHCR24, TAF11, PRCP, RAB11A, CINP, COX7B, NXF1, ITGB3BP, PDHA1, CAP1, POP7, TSG101, CAPN15, ARID4B, PDCD5, NOAZFP, SSR2, CYBB, TRAPPC2L, CLNS1A, UFD1, SFPQ, SRSF1, CDK2AP1, PPA1, NMT1, ALG6, TOMM34, TM2D1, TYK2, RNF11, GUK1, PMS1, UQCRB, TCEA1, PTTG1, GSTK1, PDIA5, TRA2A, RHOH, TBCE, EEF1E1, RAD51C, MANF, SAP30BP, HYOU1, CNOT4, HEY1, ILF2, TMOD1, PPP2R2A, ENOPH1, MED13, PER2, TXNL4A, MYO9B, MGST3, LAPTM4A, ACSL1, PRRC2A, UCHL3, TMEM258, SERINC3, TNPO1, RPS29, PSMB4, RNH1, MYO18A, ANXA11, GPX1, COPS5, RERE, KIF2C, DRAP1, CNPY2, CRYZ, SLC1A4, SEC24B, CD2AP, HMBS, VAMP1, NARS1, NEK4, CD47, JUND, CTSC, RAB14, MEN1, CXCR4, IGF2BP3, FBXO5, IRF9, ELOVL5, MVK, IDS, SRPK2, MAP4, CETN3, SRP54, CCNA2, SIRT3, PBX3, ACAT1, UBE2E3, PSD4, TARDBP, NAP1L4, HSP90AA1, FUBP1, TPK1, UXT, RPL13, RFC4, ZNF277, GINS2, GLDC, ARHGEF7, PGRMC1, RBMXL1, PRIM1, ATF5, POLB, BTG1, POLR2E, CYB5R3, VPS4B, PHC1, PSMD8, RNF113A, RFC3, EIF4A2, SDCBP, RTCB, PARN, CIB1, RBBP8, SLC38A2, CYTH1, IFIH1, SIPA1, VPS4A, KIF5B, PITPNA, BTG3, UBL5, HNRNPM, BTK, HBS1L, PPOX, GTF2E2, STAT3, MRPL49, HDAC2, LAT2, PMPCB, GFPT1, KYNU, DECR1, ATP6V1G1, XPO1, PDCD6IP, CSNK1A1, ZMYND8, LASP1, PIGC, SCAF11, PYCR1, DPM3, WARS1, SEC61G, PPP1CA, ZFAND5, MFNG, ERG28, GTF3C2, ITGA4, MATR3, GLG1, PFDN4, MAPK1, PPAT, UBE2E1, YWHAH, VPS16, CLPX, NDUFA7, RPL38, HTATIP2, SRPRA, UGDH, PSMA2, TOP2A, U2AF1, GCA, KCMF1, ATP5F1A, HILPDA, GADD45A, PTPN6, PWP1, FXR2, FIBP, EZR, PURA, PLK1, PPP2R1B, ITSN2, SNAP29, SELENOT, OS9, COPS2, TREX1, NMI, RPLP2, COTL1, ADAR, PACSIN2, COPA, POU2AF1, ARPC5, ADSL, SLC1A1, PRPS1, TANK, ANXA4, AATF, ASAH1, RNF8, LPXN, ECH1, DDX1, HNRNPAB, VPS33B, CTBP1, ARPC5L, ARF3, TIMM23, EIF4G2, RUNX3, MMD, KPNA3, NCF2, MRPS35, SON, TUBA1A, SRSF6, DDX42, ATOX1, UBE2N, MAGOH, SNX10, EIF3A, HDGF, EPS15L1, GRK5, CGGBP1, EXOSC10, YWHAZ, EIF4EBP2, H2BC12, HIVEP1, SLC35A2, RPS14, RPS19, RBM8A, UBE2A, IL2RB, UQCR11, NUDT21, TARS1, NUP153, SAFB, SERF2, MAT2B, TOMM7, PLAA, OXCT1, PFKL, CD81, MSL3, PTS, NR3C1, CXXC1, GNL3, CSRP1, OSBP, CREM, RNF4, HUWE1, PMVK, VAV1, AP2M1, UQCRQ, PCBP1, TXNL1, BAG6, SMAD2, ATP6V0E1, EIF4EBP1, STMN1, PHB1, COX5B, SQLE, TMC6, MAP4K1, HNRNPH1, RPS8, VDAC3, SH3BGRL, CDC27, POLR2G, AHCY, CORO1C, NDUFA9, CHD4, HRAS, JAK1, METAP2, ADD3, ORC3, YME1L1, CSK, RGS19, PEA15, TOMM40, IGBP1, TBP, SF1, PSME2, YARS2, PRDX1, MCM5, PSMG2, POLR2K, NCOR2, HMGA1, RSL24D1, MYB, MARCHF7, YTHDC1, SORD, ZNF638, C1QBP, SEC24C, RNF13, TXN2, PIK3CD, POLA1, HSPA9, ELAVL1, POLR3G, TCF12, PPP2CA, RGS1, UMPS, SRM, TRAFD1, PTMA, BID, ADORA2A, ARL6IP4, TAX1BP3, RSRC2, C1D, MBNL1, IDH2, CTDSP2, SEPTIN7, MRPL28, SSNA1, UVRAG, ZRSR2, ZNF706, IKZF1, CYTIP, DDX24, ATP5PF, UBR5, LAMTOR3, PFN2, CD22, GOLPH3, ALCAM, SQSTM1, CNBP, DEK, MAD2L1, PCNA, SNRPA1, PABPC3, RAB13, TOPBP1, RBM4, MAP3K11, KIF15, SLBP, RPA1, CAPN1, CDK4, DUSP22, USP11, PTPRC, CALM1, SH3BGRL3, SIRT7, TAF2, SNRPD1, ZMAT3, HLA-A, CALCOCO2, HDAC3, POLR2I, YWHAQ, KARS1, ACTB, TOB1, MICB, ZDHHC13, KAT6A, PRC1, TOX4, TPD52, UQCRC1, RAB5A, RNASEH1, HSPA14, VRK2, SNRPD2, EIF2B2, RPA2, THOP1, GDI2, PELI1, FAS, GSDME, BUB3, TXN, IGF2R, UBAP2, ACADVL, SEMA4D, NUDT3, UBE2V2, SEPTIN9, RPL24, NCBP1, UBE2V1, NSF, CERS2, OXSR1, MTF2, FAM50A, VPS26A, SEMA4A, UBE4A, USP16, IDH3A, DDX10, CLIC4, STUB1, EMP3, MKRN1, ATP5MC3, PALM2AKAP2, SQOR, GMPPA, CDKN1B, ARID1A, CLDND1, DVL2, RACGAP1, CAMLG, PPP1CC, PPME1, AP3B1, LTA, AHSA1, GHITM, DARS1, PSMD9, SNRPB, KIF11, GLUD1, UBP1, SART1, EIF2AK1, G3BP2, THOC5, POP4, PSMB2, PSMD13, USO1, VAPA, SMARCC2, ZBTB11, DMXL1, PSMA7, BIRC2, AICDA, NDUFC1, SNX1, DOK1, GPX4, HLA-DMA, PRPSAP2, RPL30, GUSB, PPP1R8, PPA2, SNRPG, IK, YWHAB, CNOT2, MORF4L1, EIF4ENIF1, SARAF, EIF3I, VAMP7, CNOT3, NUCLEOLIN, SUPT6H, TPP2, BUB1B, UBA1, DIAPH1, CNN2, NELFA, B4GALT3, IQGAP1, TRIM8, SCAMP1, MLH1, TAF10, BCL2A1, STAU1, NIT1, HSPE1, USP3, WIPF1, NUCB2, PRDX4, PPP3CC, PPIG, SMARCC1, AURKB, EIF3K, SLC35B1, PLIN3, HAT1, CREBBP, POLR2B, ISG20, NONO, CKS2, DNPEP, CCNC, CAPZA2, BTF3, CD70, RAB1B, ZBED1, PSME1, CCT4, AKR7A2, CD79B, HNRNPA2B1, UBE2L6, ORC5, TDG, ANXA7, DYNLL1, TRMT11, IMMT, RPS6KA1, LSS, CCNG1, SLC38A1, ATP6AP2, PSMB1, ZFP36L1, TBCA, GSTP1, HSBP1, EIF1, CNTD1, SF3A1, UBE2S, SPIB, MX2, PAM, GART, AKAP9, NDUFAB1, DUSP5, SRI, ATP6V0A1, MUTYH, LRP8, MCL1, COG2, MAT2A, RUVBL2, PDCD6, SMC3, FAM13B, NDUFS5, PSMD3, TNFAIP8, PTGES3, FDXR, ARID3A, YY1, DNAJC15, ABCF1, RHOQ, NOMO3, IFI16, NPEPPS, TRIM28, PPIH, HERC5, PUM1, NUSAP1, CLPP, SEC62, ZBTB18, BUB1, TMED10, ATP5MJ, MYL6B, PRDM2, MCCC1, ACTG1, IFNA8, MTHFD1, RAP2C, OPN3, DEGS1, WHR1, RGS10, SEPHS2, TSNAX, TMBIM6, PARVB, SND1, ZNF217, GSS, SCD, CTCF, SRPK1, ZNF22, EIF3M, SF3B3, MICU2, MSH6, DAZAP1, YTHDF2, NBN, MSRB2, RFC2, CD44, ORC6, MSH2, NAE1, PSMD2, CEBPZ, RIOK3, CSTB, EBI3, PDE6D, NDUFS6, SSBP1, TP53, RPL37A, HNRNPDL, TXNIP, ARHGDIB, CD48, SEC11A, VAPB, QDPR, EIF3D, ABI1, CEBPB, COL9A2, ALKBH1, STAM, TALDO1, BET1, SEL1L, LUC7L3, SOX4, SNRPF, CDC42, MBD4, RPS13, RPS15A, RPS27L, SLC16A1, MACF1, ATP6V1E1, MLF2, MED21, GYS1, CD63, CYCS, EIF5, VDAC1, TOP2B, OAS1, TFDP2, CHMP2A, EBAG9, CLTC, FCMR, WDR1, P4HB, ATP6V1A, TRAP1, PDSS1, RSU1, PREB, MCM3, TNPO2, NISCH, SCMH1, PLSCR1, PXMP4, TOMM20, GABARAP, NIPSNAP2, UIMC1, H1-2, ZMYM4, ZNF207, RPS24, MARCKS, TAF7, TJP2, NRDC, TNFRSF13B, LYPLA1, PNPLA6, HEXB, NUTF2, ATP6V0E2, TKT, STAT1, FLII, RRM2, TNF, UROD, TTK, SMARCB1, AIFM1, CELF2, UBE2D2, RPN1, BRD4, RPL28, SS18L2, DDX21, CCNB1IP1, KRAS, CYP51A1, CASP3, RANBP2, LY86, RALY, RAP1A, SNN, HAX1, PSMA1, MYO5A, VPS72, SUMO3, INPP5D, NOP56, RAN, UPF3B, GGA1, SCARB1, STOML2, NANS, PHF1, GABPB2, CTDNEP1, SNX4, ICAM1, MTX1, CD53, LDHB, ATIC, ADRM1, EIF4B, LSM4, RAB5IF, FAM53C, CFAP20, PRPF8, SUPT5H, RPL39, DUSP11, AMMECR1, SCAMP2, ZFAND6, CBX5, TRIT1, EIF2AK3, CSNK1D, HDAC6, AGPAT1, DSE, IRF7, PSMD5, APRT, CALR, IDI1, RPS16, PRPS2, CD74, MCM2, ARNT, AGO1, CREBL2, NAP1L1, RMC1, XPC, SLC5A3, ILK, PRKCI, UQCRC2, DDX18, NSMAF, PARP2, SLC12A2, HARS1, GBE1, ASH2L, NDUFS1, CREG1, RER1, NDUFS4, LGALS1, PLCG2, DNM1L, TUFM, FDPS, PRPF19, CSNK2B, COPS8, PPP4R1, ACP1, COX6B1, SEC61B, LSM3, PSMD11, SLC25A32, ACLY, NDUFS2, ATP5F1D, PTP4A2, USP9X, ELP1, ARCN1, RBM3, MEF2C, SEC23B, NUDC, CTNNB1, SMC2, UAP1, RAB27A, ARFGAP2, MBD1, CORO1A, EEF2, EIF2S2, ATP5ME, EIF4H, OAS3, TUBB, ACOT7, HDAC1, BCAP31, SRP14, ACSL5, KHSRP, PPAN, AKR1B1, MACROH2A1, H2AC19, NDUFB8, CLTA, RAD50, ACTR2, CUL1, DDX5, GMDS, SNRNP200, GAK, MYH9
Column: ace0008-0239-SD2.xls-supptab3a_txt-Unnamed_1
Caption: strongly age-associated expression levels (Table 1), equal numbers (five) increase and decrease with age. **TableS3**

Genes (18): SMNDC1, C1D, SCAF11, PRKAR1A, MARCHF7, TANK, MARCKS, SEC24B, SF3B1, PRRC2A, SH3BGRL, VPS4B, HNRNPH1, AGL, SAFB, EIF3A, BCL10, RNF11
Column: ace0008-0239-SD1.doc-1-Gene_Symbol_s
Caption: these, 48 were associated with age at blood draw at a nominal P< 0.05. **TableS2**

Genes (10): AURKB, IQGAP1, EMP3, MTF2, KIF2C, SPAG5, TERF2IP, CORO1A, ACTR2, CBX5
Column: ace0008-0239.nxml--Gene_symbol
Caption: most strongly associated with survival, independently of their associations with age at blood draw. **Table 2**  Top 10 survival-associated expression levels in CEU grandparentsCORO1AIQGAP1AURKBTERF2IPCBX5KIF2CACTR2SPAG5MTF2EMP3

Paper: PMC2759984
